Paper: PMC6678638
Source: Rummagene, which extracts columns of genes from supplementary tables. Genes are given as human symbols even where the study used another organism, and not in the table's order.

Column: cells-08-00719.nxml--Abbreviation
Caption: profiling and several other, proposed markers and quantified them in the serum by ELISA (**Table 2**)  List of biomarkers quantified in sera of inflammatory bowel disease (IBD) patients and healthy subjectsEG-VEGFCXCR1/IL8RAOPGTMEFF1IGF2TGF-β1TNFRSF19ROBO4MMP-9MMP-14TIMP-1MBLCD14LBPTFF-3EndoCabSAAZonulinDAAOI-FABPL-FABP
Genes (15): CD14, DAO, FABP1, FABP2, IGF2, LBP, MBL2, MMP14, MMP9, PROK1, ROBO4, TIMP1, TMEFF1, TNFRSF11B, TNFRSF19
